Gene lists read by software from the paper's tables and supplementary files (Rummagene). Names were converted to human gene symbols, whatever the organism studied; row order is not kept.

Genes (7): CD274, CTLA4, HAVCR2, LAG3, PDCD1LG2, TIGIT, VSIR
Column: fonc-12-996634.nxml--Unnamed_0
Caption: is significantly negatively correlated with PD-L1, PD-1, PD-L2, CTLA-4, TIGIT, VISTA, and TIM3 ( **Table 5**)  Correlations between YTHDF1, YTHDF2 and immune checkpoints in mRNA expression dataPD-L1PD-1PD-L2CTLA-4TIGITLAG3VISTATIM3

Paper: PMC9720116
